Source: Rummagene, which extracts columns of genes from supplementary tables. Genes are given as human symbols even where the study used another organism, and not in the table's order.

Genes (6): CD14, CD274, CD33, CD47, FUT4, NT5E
Column: ijms-27-01511.nxml-Table_A1-Specificity

Genes (25): CYP2R1, FAM120B, FBXL7, GALNT9, GTF3C5, HDAC4, LRRC27, MAD2L1BP, MX2, NAPA, NOS3, PITPNM1, PLK3, PTPRN2, RAP1GAP2, RBP5, RILPL1, RIN2, RPL7L1, SYT17, TMPRSS2, TWIST2, UBASH3A, ZC3H14, ZNF12
Column: ijms-27-01511.nxml-Table_1-Nearest_Gene; ijms-27-01511.nxml-Table_1-Ensembl_ID

Paper: PMC12898330
